Gene lists read by software from the paper's tables and supplementary files (Rummagene). Names were converted to human gene symbols, whatever the organism studied; row order is not kept.

Genes (5): RPIA, FBXO3, RPE, PHKA2, TKT
Column: msb200965.nxml--Reaction

Paper: PMC2758719
